Paper: PMC10244266
Source: Rummagene, which extracts columns of genes from supplementary tables. Genes are given as human symbols even where the study used another organism, and not in the table's order.

Column: 125_2023_5912_MOESM2_ESM.xlsx-ESM_Table_3_T2D_loci-Unnamed_3
Caption: We aggregated data from six Latino cohorts with a sample size of **1**  (XLSX 109 kb)
Genes (11): ASCL2, CDKN1C, DUSP9, IGF2BP2, KCNQ1, MAEA, PDGFC, SLC16A11, SLC67A1, TCF7L2, TH

Column: 125_2023_5912_MOESM2_ESM.xlsx-ESM_Table_5_T2D_Replication-Unnamed_11
Caption: We aggregated data from six Latino cohorts with a sample size of **1**  (XLSX 109 kb)
Genes (6): CCND2, FGFR2, HDAC2, OR52M1, TACC2, TYR

Column: 125_2023_5912_MOESM2_ESM.xlsx-ESM_Table_9_Sub-genomewide_loci-Unnamed_11
Caption: We aggregated data from six Latino cohorts with a sample size of **1**  (XLSX 109 kb)
Genes (18): ASCL2, CCND2, CDC123, CTBP1, FBXW7, FGFR2, FGFRL1, HDAC2, KCNQ1, KLF14, OR52M1, PDGFC, SLC67A1, SPRY2, TACC2, TCF7L2, TYR, WDR11
